Paper: PMC5390115 (part 4 of 38)
Source: Rummagene, which extracts columns of genes from supplementary tables. Genes are given as human symbols even where the study used another organism, and not in the table's order.

Column: mmc7.xlsx-DE_Lists-H1-ECs_Experiment_2_H1-EC2
Caption: with cells cultured on or encapsulated in PEG hydrogels or Matrigel (Tables S5 and **S6**)  Table S6. Differential Gene Expression for HUVECs and H1-ECs Cultured on TCP Surfaces, on Hydrogels, or Encapsulated in Hydrogels, Related to Figures 1, 4, and 5
Genes (827): ABCA1, ABCA7, ABCB1, ABCC3, ABCD1, ABCG1, ABHD4, ACADVL, ACE, ACKR3, ACO2, ACY1, ADA, ADA2, ADAMTS1, ADAMTS4, ADAMTS5, ADAR, ADCY4, ADCYAP1R1, ADORA2A, AGO4, AHR, AHRR, AIFM1, AKAP13, AKAP6, AKAP8L, AKAP9, ALX1, AMPD2, AMPD3, ANGEL1, ANK1, ANKFY1, ANKRD11, ANKRD17, ANKRD50, ANO5, ANPEP, AP1B1, APBB3, APOBEC3B, APOBR, APOLD1, AQP3, ARAP1, ARG2, ARGLU1, ARHGAP21, ARHGAP22, ARHGAP27, ARHGAP42, ARID2, ARL5B, ARMCX3, ARNT, ARRDC2, ARRDC3, ARRDC4, ARSA, ARSD, ASAH1, ASH1L, ATAD2B, ATCAY, ATOSA, ATP10A, ATP11B, ATP13A1, ATP6V0A1, ATP7B, ATP8A1, AXIN2, B3GNT2, BAALC, BACE2, BAIAP3, BBC3, BCL2L11, BCL2L2, BCL2L2-PABPN1, BCL6B, BEX4, BICRA, BICRAL, BMF, BMPR1A, BOD1L1, BPNT2, BRD3, BRWD3, BTG2, C1QTNF6, C3AR1, CACFD1, CALCOCO1, CALML4, CAMK1, CAPN10, CARF, CASS4, CCDC102B, CCDC69, CCDC88C, CCL3L1, CCND3, CCNY, CD276, CD300C, CD44, CD47, CD68, CD69, CD79B, CD82, CDC40, CDC42BPG, CDC42EP3, CDC42SE1, CDH20, CDK11B, CDKL1, CDON, CEMIP, CEMIP2, CERCAM, CHD2, CHD4, CHMP2B, CHPF2, CHST15, CIZ1, CLCN4, CLCN7, CLDN1, CLHC1, CLSTN3, CNOT3, CNPPD1, CNTROB, COA5, COCH, COG3, COL13A1, COL22A1, COL23A1, COL24A1, COL4A5, COL5A3, COL6A1, COLEC11, CORO1C, CPT1A, CRABP2, CREBZF, CREG2, CREM, CRIPT, CRTC1, CRTC2, CSK, CSNK1D, CSPG4, CTNS, CTR9, CTSD, CYP1A1, CYP1B1, CYTH4, DAZAP2, DDIT4, DDIT4L, DDX3Y, DDX41, DDX60, DDX60L, DENND11, DENND2A, DENND4C, DENND6B, DEPP1, DEPTOR, DGAT1, DGCR6, DGKA, DHRS1, DLG4, DLX3, DMTN, DNM2, DOCK11, DOCK2, DOK1, DOK4, DPP7, DRAM1, DSP, DTX1, DTX3L, DUSP16, DUSP8, DYRK2, E2F6, EDC3, EDEM3, EDNRB, EEIG1, EFNB2, EGF, EGR1, EIF2A, EIF2AK2, EIF2B5, EIF4A2, EIF4B, EMCN, EMILIN1, ENDOD1, ENO2, EP300, EPB41L1, EPSTI1, ERBIN, ERI2, ERMP1, ESYT2, F2RL2, F2RL3, F8, FAM120B, FAM156A, FAR2, FBXO10, FBXW7, FCGRT, FGF23, FHDC1, FHOD3, FIG4, FKBP4, FLI1, FLT1, FN1, FNIP1, FOXN3, FOXO4, FTH1, FTL, FURIN, FZD3, G0S2, GAA, GAPT, GARRE1, GATD3, GDF15, GDPD1, GGA1, GGT1, GGT5, GIGYF1, GIPC3, GJA4, GLP1R, GLRB, GLUL, GMFG, GMPR, GOLGA7B, GPBP1, GPC1, GPKOW, GPR183, GRAMD1B, GRAMD4, GRB10, GRPEL2, GSR, GTF3C3, GTPBP1, HDAC11, HDAC5, HECTD3, HECTD4, HELZ2, HERC2, HERC5, HEYL, HIF3A, HIPK1, HIPK2, HIVEP2, HMG20A, HPS1, HSD17B14, HSD17B4, HSPA12A, HSPH1, HTRA3, HTT, HYAL3, ICA1, ICAM1, ICAM4, IFFO2, IFI35, IFI44, IFI44L, IFI6, IFIH1, IFIT1, IFIT2, IFITM1, IFITM3, IGBP1, IGF2, IGFBP5, IL1R1, IL1RAP, IL24, IL33, IL4I1, IL4R, INPP4A, INPP5D, INPPL1, INSR, INTS4, INTS8, IPCEF1, IRAK2, ISG15, ISG20, ITGA10, ITGA11, ITGA2, IVNS1ABP, JAML, JARID2, JMJD7, JMY, JUND, KALRN, KAT2B, KATNB1, KCNAB2, KCNK17, KCNK5, KCTD13, KCTD20, KDM5B, KDM5C, KDM6B, KHNYN, KIAA0232, KIAA1217, KIF17, KIF21B, KIFC2, KIT, KLF9, KLHDC8B, KLHL24, KLHL3, KMT2E, LACC1, LACTB2, LAMA5, LAMB3, LAP3, LAPTM5, LARGE1, LARP4, LAT, LCP1, LDB2, LGR4, LIMK2, LIMS1, LMBRD1, LNX1, LOXL1, LOXL3, LPAR6, LRIG1, LRP1, LRP12, LRP4, LRP5, LRRC58, LRRN4, LSAMP, LTBP1, LTBR, LY6E, LY6G6D, LZTS2, MACC1, MADD, MAFB, MAFG, MAML1, MAML3, MAN1A1, MAN2A2, MAP2K5, MARCHF6, MARF1, MATK, MED12, MED13, MED28, MEF2C, MEIS2, MEIS3, METTL25B, MFAP3L, MFSD12, MFSD6, MGAT4A, MGAT4B, MIA3, MICAL1, MICALL2, MIDEAS, MIGA2, MINAR1, MINDY2, MKNK2, MLC1, MLST8, MMP14, MMP9, MN1, MOB1B, MOG, MRC2, MROH1, MT1X, MTRFR, MTSS1, MX1, MYH14, MYLIP, MYLK, MYO1D, MYO1F, NAV1, NBEA, NBEAL2, NBR1, NCOA2, NDUFB4, NECTIN1, NEDD9, NEK8, NEK9, NEMF, NFKB2, NFX1, NGFR, NID1, NINL, NIPAL3, NLRC3, NNT, NOL4L, NOL8, NOS3, NOTCH3, NPAS2, NPEPPS, NPHP4, NPPC, NR3C1, NRCAM, NRROS, NTRK1, NUDT4, NUMA1, NUP210, OAS1, OAS2, OAS3, OAZ2, OR7D2, ORC4, OSBPL8, PABIR3, PABPC1, PAIP2, PALM2AKAP2, PARD3B, PARP14, PARP8, PARP9, PBX2, PCDH12, PCDHGB1, PCIF1, PDE1B, PDE3A, PDE8B, PDGFC, PDGFRB, PDZD2, PEAK1, PEX5, PGAP1, PHETA1, PHF2, PHF20, PIK3C2B, PIK3R5, PIKFYVE, PIP5K1C, PLA2G12A, PLAGL1, PLAU, PLCB4, PLCG2, PLCXD1, PLEKHA8, PLEKHB2, PLIN2, PLPP3, PLXNA1, PLXNB2, PMEL, PMF1-BGLAP, PNISR, POTEM, PPAN, PPARA, PPARG, PPARGC1B, PPCDC, PPM1H, PPM1K, PPP6R1, PRELID2, PRICKLE4, PRKCB, PRKCD, PRKG1, PRMT2IP, PRR14, PRRC2C, PRSS35, PSEN2, PSMB10, PTGFRN, PTGR3, PTPN12, PTPRA, PTPRJ, PTPRN, PWWP2A, PYGO2, RAB17, RAB22A, RAB24, RAB27B, RAB31, RAB38, RAB3IL1, RABGAP1, RABL3, RALGAPA1, RALGAPA2, RAP1GAP2, RAPGEF5, RASA4, RASAL3, RASGRP2, RBM33, RBM38, RBM47, RBM6, RCBTB1, REEP6, RGL2, RGS10, RGS14, RICTOR, RIGI, RIMS3, RIPK4, RNF141, RNF166, RNF31, RNF5, RNMT, ROBO1, ROR1, RPP38, RPUSD2, RRAGB, RRAGD, RSL24D1, RUNX3, RYR3, SAFB2, SARS2, SAT1, SATB1, SCAMP1, SCAMP2, SCAMP5, SCARF1, SCG2, SCN3B, SCN4B, SCN9A, SCUBE1, SEC16B, SECISBP2, SELP, SEMA3F, SEMA6A, SEMA7A, SERINC5, SERPINI1, SEZ6L2, SGSM3, SH3BP2, SH3KBP1, SH3PXD2A, SHC2, SHC3, SIRPA, SLC12A6, SLC12A7, SLC17A5, SLC18A2, SLC1A4, SLC22A15, SLC22A23, SLC26A11, SLC27A1, SLC2A1, SLC2A3, SLC30A5, SLC38A10, SLC43A3, SLC44A1, SLC45A4, SLC46A3, SLC48A1, SLC4A4, SLC66A1, SLC6A6, SLC7A2, SLC7A8, SLC9A9, SLCO3A1, SLFN5, SLMAP, SMAP2, SMARCA2, SMTN, SNX30, SON, SORBS1, SORCS1, SOX4, SP110, SP6, SPG7, SPNS1, SPRED1, SRSF5, SRSF8, SSH1, SSTR1, STAB1, STAG2, STAT1, STAT5A, STC1, STK11, STK4, STK40, STOM, STRN, STRN3, STX11, STXBP2, STXBP5L, STYXL1, SUFU, SULF1, SUSD6, SWI5, SYNGAP1, SYNGR3, SYT6, SYTL4, TAB1, TAB3, TAOK3, TAP1, TBC1D10C, TBC1D14, TBC1D3C, TBC1D8, TBL1X, TBX3, TBXAS1, TC2N, TCEAL7, TCP11L2, TDRD9, TDRP, TENT2, TEP1, TERF2, TESMIN, TGFBR1, TGFBR3, THSD7A, TIE1, TIMP3, TIPARP, TIPE3, TJP1, TLK1, TMEM101, TMEM132A, TMEM192, TMEM26, TMEM35A, TMEM63B, TMOD2, TNFAIP3, TNFRSF1B, TNIK, TNKS, TNKS2, TP53I11, TPP1, TPR, TRABD, TRDN, TRIM22, TRIM25, TRPV4, TSC22D1, TSHZ1, TSPAN14, TSPAN31, TSPAN6, TTBK2, TTC29, TTC39A, TTL, TTLL1, TUBA4A, TUT7, TXK, UAP1L1, UBA7, UBAP2L, UBE2L6, UBE2O, UBN1, UBR5, UHMK1, ULK1, UNC13A, UNC5B, UNC93B1, UNK, USF3, USP24, USP33, USP4, VANGL2, VAV1, VEGFC, VGLL4, VHL, VPS13C, VPS39, VPS41, VPS52, WASF1, WBP1L, WDR13, WDR17, WNK1, WNT11, WRNIP1, WT1, XKR4, XRN1, YPEL1, YPEL3, ZBTB16, ZBTB44, ZC3H11A, ZC3H12C, ZC3H6, ZDHHC5, ZFAND5, ZFP36L2, ZFP91, ZFPM1, ZFTA, ZFYVE27, ZMIZ1, ZMYM2, ZNF197, ZNF222, ZNF225, ZNF251, ZNF254, ZNF415, ZNF418, ZNF552, ZNF587, ZNF610, ZNF671, ZNF75D, ZNRF2, ZSWIM4

Column: mmc7.xlsx-DE_Lists-Unnamed_2
Genes (941): A1BG, ABHD12, ABRACL, ABTB3, ACAT2, ACLY, ACO1, ACOT1, ACOT7, ACSL3, ACSL4, ACSS2, ACTN4, ACTR10, ADD1, ADD2, ADGRL4, ADIPOR2, ADK, AGPAT5, AK5, AKIP1, AKT1, ALCAM, ALDH1B1, ALDOA, ALG1, ALG14, ALG5, ALYREF, AMOTL2, ANAPC11, ANAPC7, ANGPT2, ANKRD1, ANKRD52, ANKRD6, ANLN, ANO4, ANO6, ANTXR2, ANXA1, AP1S1, AP2M1, AP3S1, AP5M1, APAF1, APBB2, APLN, APLNR, ARF4, ARHGAP28, ARHGDIB, ARHGEF28, ARL1, ARL16, ARL2BP, ARL3, ARPC1A, ASL, ASPM, ATAD3A, ATF3, ATF4, ATL3, ATP1B1, ATP5F1E, ATP5PF, AURKB, AVEN, AZIN1, B3GALNT1, B3GLCT, BAD, BARD1, BBS7, BCAS2, BCAT2, BCL10, BCL7C, BEND4, BIRC5, BMAL2, BMP4, BMP6, BNIP3, BOD1, BOLA3, BOP1, BTG3, BUD31, BZW1, C12orf75, C18orf54, C1GALT1C1, C3orf70, C7orf25, C8orf58, CACHD1, CALHM4, CALHM5, CALM2, CALM3, CALU, CAND1, CAP1, CAP2, CARS2, CAV2, CCAR1, CCDC15, CCDC68, CCDC71L, CCDC81, CCDC86, CCN1, CCN2, CCNA2, CCND1, CCSAP, CCT6A, CD151, CD274, CD74, CDC123, CDC20, CDC26, CDC42EP1, CDCA2, CDCA3, CDCA4, CDCA5, CDCA8, CDH5, CDHR1, CDK16, CDK2AP1, CDKAL1, CDT1, CEBPG, CENPA, CENPI, CENPL, CENPN, CENPO, CENPW, CEP128, CEP55, CEP89, CETN2, CFAP20, CFL1, CFL2, CFLAR, CHEK1, CHLSN, CHRNA5, CHST3, CIT, CKAP2, CLEC1A, CLEC1B, CLIC4, CLSPN, CMC2, CMTR2, CNIH1, CNIH4, CNN1, CNN2, CNN3, CNOT9, CNTNAP2, CNTNAP3, COBLL1, COG7, COL1A1, COL25A1, COLEC10, COPB1, COPE, COPS6, COPS9, COX16, COX7A2, COXFA4, CPD, CPM, CPPED1, CRCP, CREB3, CREB3L1, CRYBB1, CSRP1, CSRP2, CTNNAL1, CTSZ, CTXN1, CUTA, CWF19L1, CXCL12, CYB561, CYB5B, CYB5D1, CYP2S1, CYP51A1, DAD1, DARS2, DBI, DCC, DCLK1, DCPH1, DCTPP1, DCUN1D5, DDAH1, DDX52, DEK, DERA, DERL1, DHCR24, DHCR7, DHFR, DHX15, DIAPH3, DIPK1A, DLC1, DLGAP5, DNAJC9, DNMBP, DONSON, DPPA4, DSTN, DTD1, DTYMK, DYNC2H1, DYNC2I2, E2F1, EAPP, EBP, ECT2, EDN1, EEF1AKMT1, EFEMP1, EFHC1, EHBP1, EHD3, EI24, EIF1AX, EIF2B2, EIF2B4, EIF2S1, EIF4A3, EIF4G2, EIF5A, EIF6, ELAPOR2, ELOB, ELOVL2, ELOVL4, ELOVL6, EML1, EMP2, ENC1, ENG, ENO1, ENOX1, ERBB2, ERG28, ERGIC1, ERLIN1, ESAM, ESCO2, ESM1, ESPL1, ETAA1, ETFBKMT, ETV4, EVI5, EXOC5, EXOC6, FAABTP, FABP3, FABP5, FADS2, FAHD1, FAIM, FAM111A, FAM111B, FANCA, FANCG, FARP2, FARSB, FAU, FBXL5, FDFT1, FDPS, FERMT2, FEZ2, FGF12, FKBP5, FLNC, FLVCR1, FPGS, FRA10AC1, FREM1, FRMD3, FRMD6, FTO, GADD45B, GAP43, GAPDH, GAS2L3, GASK1B, GBE1, GCSH, GFER, GGH, GIMAP1-GIMAP5, GIMAP4, GIMAP6, GIMAP8, GINS1, GINS2, GIPC1, GLIPR2, GLT8D2, GMPPB, GNAS, GNB1, GNG11, GNG12, GNG5, GOLM1, GOLPH3, GOLT1B, GOSR2, GPC4, GPR180, GPX8, GRAMD1C, GREM1, GRIA1, GTF2H2, GTF3A, GTSE1, H2AX, H2AZ1, HACD3, HAUS2, HCFC2, HDGFL3, HELLS, HEMK2, HES6, HHEX, HIP1R, HIVEP1, HIVEP3, HM13, HMGB1, HMGB2, HMGB3, HMGCR, HMGCS1, HNRNPH2, HNRNPM, HOPX, HOXD1, HPGD, HS6ST2, HSD17B12, HSD17B7, HSPA5, HSPE1-MOB4, ICMT, ID1, ID3, IDH1, IDI1, IFNAR2, IGFBP6, IL13RA1, IL33R, IL3RA, IL6ST, ILF3, ILK, IMPACT, INPP5F, INTS15, IPO11, IPO5, IQCK, IQGAP3, ISL1, ITGB1BP1, ITPK1, JAG1, JAKMIP2, JAM3, JAZF1, JOSD2, JPT1, KANK1, KANSL2, KBTBD2, KCND2, KCTD15, KDELR2, KIAA0040, KIAA1328, KIF11, KIF18B, KIF4A, KIFBP, KIFC1, KLF3, KPNA2, KPNB1, KRT18, LBR, LDHA, LDLR, LDOC1, LEMD3, LEPROT, LGALS1, LIFR, LIPG, LMF2, LMNB1, LONRF1, LOX, LPCAT1, LPCAT2, LRRC17, LRRC4, LRRC45, LRRC8C, LSM1, LSM3, LSS, LUZP2, LYPLA1, MAEA, MAGED1, MAGT1, MAML2, MANF, MAP2, MAP2K6, MAP4, MAP4K3, MAPK1IP1L, MARCHF4, MARCKS, MASTL, MBNL1, MCM5, MCMBP, MCPH1, MED31, MELK, MESD, MFGE8, MGST1, MGST2, MICA, MICOS10, MID1, MIS12, MLKL, MMAB, MMP10, MORC4, MORF4L2, MPHOSPH6, MPP4, MRPL15, MRPL20, MRPL24, MRPL37, MRPL9, MRRF, MRTO4, MSANTD2, MSL3, MSMO1, MSTO1, MTCH1, MTCL1, MTUS1, MUS81, MVD, MVK, MXRA5, MYBL1, MYBL2, MYO1C, MYO5B, MYOF, MYOZ2, MYZAP, NAGK, NALF1, NAP1L5, NAV3, NBPF1, NBPF15, NCAM1, NCAPD2, NCAPH, NCAPH2, NCBP1, NCEH1, NCK1, NDC80, NDFIP1, NDN, NDUFA1, NDUFB11, NDUFC1, NDUFC2-KCTD14, NDUFS6, NECTIN2, NEDD1, NEIL3, NETO2, NEXN, NFU1, NGRN, NIFK, NKX2-5, NLN, NME2, NNMT, NOG, NOL10, NOL7, NOMO2, NOP58, NOSTRIN, NPFFR2, NPTN, NR2F2, NR5A2, NRG1, NRK, NRM, NSDHL, NSUN2, NT5C2, NT5DC2, NT5E, NTAN1, NUAK1, NUDCD1, NUDT10, NUF2, NUP205, NUSAP1, NXPH2, OLFML3, OSTC, OXCT1, P3H2, P4HA1, P4HB, PAFAH2, PALMD, PARD3, PARP2, PARVA, PBK, PBX3, PCDH10, PCLAF, PCYT2, PDCD1LG2, PDCL3, PDE4B, PDGFB, PDIA3, PDIA4, PDLIM2, PDLIM5, PDZD11, PEA15, PEF1, PEG10, PFN1, PGAM1, PGGT1B, PGM3, PGP, PGRMC1, PGRMC2, PHGDH, PHKG2, PHLDA2, PHLDB2, PIGG, PIGK, PIK3R3, PIM3, PIMREG, PIP4K2B, PITPNM3, PKMYT1, PKN2, PLA2G3, PLCB1, PLK1, PLK3, PLOD2, PMM2, PNMA1, PNO1, PNPLA3, POGLUT3, POLR2D, POLR2G, POLR2L, POMP, PON2, PPIA, PPP1CA, PPP2CA, PPP2R2A, PPP4C, PPP4R1, PRADC1, PRC1, PRDX1, PRDX4, PRELID1, PRKACB, PRKCE, PRKCH, PRPF3, PRPSAP2, PRR11, PRUNE2, PSENEN, PSMA7, PSMC3IP, PSMD8, PSMF1, PSPH, PTGFR, PTPRF, PTX3, PUDP, PWP1, PXMP2, PYCARD, PYGB, RAB11A, RAB23, RAB34, RAB35, RAB5IF, RAC1, RAD51, RAD51AP1, RAI14, RAN, RANBP1, RARS1, RAVER2, RB1, RBM14, RBM22, RBM34, RBMS3, RCAN1, RCN3, RDH11, RECK, REEP5, REPIN1, RHNO1, RHOA, RHOB, RIC8A, RIC8B, RNASEH2A, RND3, RNF144B, RNF152, RNF168, ROBO4, RP2, RPL10, RPL10A, RPL13, RPL18, RPL35, RPL7, RPL8, RPL9, RPLP2, RPN1, RPN2, RPS2, RPS24, RPS26, RPS28, RPS6, RRAGA, RRAS, RRAS2, RRM2, RRP36, RTCA, RTL5, RTN3, RTN4, S100A13, S100A16, S1PR1, SAAL1, SAE1, SAR1A, SBDS, SC5D, SCARA3, SCD, SCFD2, SCML1, SEC22B, SEC61G, SELENOW, SEPHS1, SEPTIN10, SEPTIN11, SERPINB3, SERPINB4, SERPINE1, SERPINE2, SERTAD1, SETD3, SGMS2, SGO2, SGTA, SH3D19, SHARPIN, SHB, SHCBP1, SKA1, SKA2, SKA3, SKIL, SKP1, SKP2, SLC16A3, SLC19A1, SLC25A25, SLC25A3, SLC25A30, SLC27A4, SLC29A2, SLC2A4RG, SLC2A6, SLC35B3, SLC35F2, SLC35G2, SLC38A2, SLC43A2, SLC71A2, SLFN12, SLIT2, SMC5, SMYD2, SNAPC1, SNRPA1, SNRPD3, SNX3, SNX7, SOX7, SPARC, SPATA13, SPATS2L, SPC25, SPIN4, SPNS2, SPTBN2, SQLE, SRD5A3, SRM, SRPX, SRSF1, SS18L2, SSR3, ST6GALNAC3, ST8SIA4, STAC, STK25, STMN1, STT3B, SUCO, SURF4, SYAP1, SYNE2, SYT1, SYT9, TAC1, TACC3, TAF1B, TAGLN, TAX1BP3, TBC1D4, TCF19, TCTN3, TDRKH, TEDC1, TFB2M, TFDP1, TFPI2, THAP7, THOC3, THOP1, THSD1, TICAM2, TIMM17A, TIMM29, TINAGL1, TIPIN, TK1, TLR6, TM4SF18, TM7SF2, TM9SF1, TMED2, TMED7, TMEM109, TMEM123, TMEM126B, TMEM131L, TMEM154, TMEM179B, TMEM200A, TMEM237, TMEM263, TMEM41B, TMEM97, TMPO, TMSB10, TMSB15B, TNFRSF10D, TNFRSF11A, TNFRSF11B, TNFRSF12A, TNFRSF9, TOMM5, TPM1, TPST1, TPX2, TRAF2, TRDMT1, TRIM11, TRIOBP, TRIP13, TRIR, TRMU, TRNP1, TSEN15, TSLIG2, TSN, TSPAN12, TSPAN3, TSPAN5, TSPO, TST, TUBA1B, TUBA1C, TUBB, TUBB4B, TUBG1, TUSC3, TWF1, TWSG1, TXNDC15, TXNDC17, TXNDC5, TXNDC9, TXNL4A, TXNRD2, TYRO3, UACA, UBE2E3, UBE2G1, UBE2I, UFM1, UGDH, UHRF1, UPK3BL1, UPP1, UQCRC1, USP1, USP13, USP14, UXS1, VAMP3, VCF2, VDAC3, VEPH1, VKORC1L1, VOPP1, VPS26A, VPS29, VPS35, VPS4A, VSNL1, WARS1, WASHC4, WDR18, WDR25, WDR54, WLS, WRAP53, WSB1, XBP1, XIRP2, YAP1, YARS2, YPEL2, YWHAB, YWHAE, ZBTB2, ZDHHC16, ZDHHC6, ZNF114, ZNF367, ZNF442, ZNF593, ZNF670, ZNF90, ZNF93, ZSCAN5A, ZWINT

Column: mmc7.xlsx-DE_Lists-Unnamed_4
Genes (1023): ABCA7, ABCB1, ABCB6, ABCC4, ABCC5, ABCG1, ABHD16A, ABHD17B, ABHD3, ABHD4, ACADVL, ACBD3, ACE, ACO2, ACOT13, ADAM10, ADAM12, ADAM17, ADAMTS1, ADAMTS4, ADCY6, ADGRG1, ADGRL2, ADM, ADRA2A, AEN, AFF4, AFTPH, AGAP1, AGAP3, AHRR, AIFM2, AKAP13, AKAP8L, AKAP9, ALAS1, ALDH2, AMPD3, ANGPT1, ANKDD1A, ANKRD11, ANKRD12, ANKRD13D, ANKRD28, ANPEP, ANXA4, AP2B1, AP5B1, AP5Z1, APLP1, APOE, APOLD1, ARAP1, ARG2, ARHGAP21, ARHGAP25, ARHGAP27, ARHGAP39, ARHGAP5, ARIH2, ARMCX1, ARMCX3, ARPC1B, ARSD, ARVCF, ASAH1, ASB8, ATAT1, ATF6B, ATG2B, ATL1, ATOSA, ATOSB, ATP10D, ATP13A3, ATP2C1, ATP6V0A1, ATP6V0B, ATP6V0E1, ATP6V1B2, ATP6V1C1, ATP6V1E1, ATP6V1G1, ATXN1L, ATXN7L3B, AVPR1A, B4GALNT1, B4GALT1, BACH1, BBC3, BBS4, BCAP31, BCL2, BCL2L1, BCL2L11, BCL2L13, BCL2L2, BCL6B, BEX4, BHLHE40, BLOC1S2, BLVRB, BMERB1, BMF, BMP2, BMP2K, BOD1L1, BRF2, BRK1, BRPF3, BSCL2, BSDC1, BTG2, BTK, C1orf116, C1orf216, C3orf52, CA2, CAB39, CACNA2D4, CACNG8, CAMLG, CASS4, CAVIN2, CCDC159, CCDC82, CCL3, CCL3L1, CCND3, CCNG1, CCPG1, CD276, CD300A, CD44, CD68, CD82, CD84, CDADC1, CDC42EP2, CDC42SE1, CDCP1, CDKL3, CDKN1A, CDKN1C, CELF2, CEMIP2, CEP104, CEP170B, CERCAM, CERK, CHD2, CHMP1B, CHMP5, CHPF2, CHST15, CIRSR, CITED2, CLCN3, CLCN7, CLDN6, CLDND1, CLIP1, CLIP2, CLIP4, CLPX, CMAS, CMIP, CMTM5, CNIH3, CNOT8, CNST, COL24A1, COL27A1, COL5A3, COPA, COQ10B, COQ8A, CORO7, COX7C, CPEB4, CPNE8, CPT1A, CRACD, CREBRF, CREG1, CREM, CRTC1, CSDE1, CSNK1E, CSNK1G1, CSPG4, CTIF, CTNS, CTR9, CTSA, CTSB, CTSD, CTSL, CTSZ, CTTNBP2, CXCL16, CXCR4, CYB5R1, CYB5R4, CYFIP2, CYP1A1, CYP1B1, CYSTM1, CYTH2, DAAM1, DAB2, DACT3, DAPK1, DAPP1, DAZAP2, DCBLD2, DDI2, DDIT4L, DDX17, DENND3, DENND4A, DGKD, DGKG, DGKI, DHX32, DIAPH1, DIP2B, DLGAP3, DLGAP4, DMTN, DNAJB14, DNAJB2, DNAJB4, DOCK8, DOK1, DOK2, DOK3, DPY19L3, DRAM1, DRP2, DUSP1, DUSP16, DUSP3, DUSP8, DYNC1LI2, DYNLL2, DYRK1A, E2F6, EAF2, ECPAS, EDA2R, EEF1G, EEF2, EEIG1, EEPD1, EFS, EGF, EHBP1L1, EIF1, EIF1AY, EIF1B, EIF3L, EIF4B, ELOVL7, EMC2, EMILIN1, EMILIN2, EML2, ENO2, ENTPD4, EPCAM, EPHX4, EPOR, ERBIN, ERCC6, ESF1, ESM1, ETNK2, ETS1, ETV5, F2RL1, F2RL3, FAF2, FAM124B, FAM219A, FAM8A1, FAM91A1, FAXDC2, FBXL20, FBXO30, FBXO32, FDXR, FER1L6, FERMT3, FGF23, FHL2, FIGNL2, FLYWCH1, FNDC3A, FNDC4, FNIP1, FOSL1, FOXJ3, FOXN3, FOXO3, FOXO4, FTH1, FTL, FUCA2, FXR1, FXR2, FYB1, FZD7, G6PD, GAB3, GABARAP, GABARAPL1, GABARAPL2, GABRE, GADD45A, GALNT6, GATA1, GBA1, GCC2, GCLC, GCLM, GCNT2, GCSAML, GDE1, GDF15, GFI1B, GGT1, GHITM, GIGYF1, GIGYF2, GIPC3, GLA, GLRX, GNPDA1, GOLGA2, GOLGA7B, GOLGB1, GP1BA, GP9, GPAT4, GPATCH3, GPC1, GPCPD1, GPKOW, GPR162, GPR75-ASB3, GPRC5A, GPRC5C, GPX3, GRAP2, GRB10, GRB2, GRIPAP1, GRK3, GSK3B, GSTO2, GTF2A1, GTF3C3, H2BC12, H2BC5, HAPSTR1, HAVCR2, HBD, HBEGF, HBG2, HBP1, HDAC11, HDAC5, HECA, HECTD4, HERC2, HES2, HGS, HIPK1, HIPK2, HLA-B, HLX, HM13, HMGXB3, HMOX1, HPS1, HSD17B14, HSPA4L, HSPA6, HTATIP2, HTRA3, HTT, HYCC2, ICAM1, ICAM5, IDS, IFFO1, IFNAR1, IFNGR1, IFT54, IGBP1, IGF2R, IGFBP5, IGHMBP2, IL32, IL4R, IL6R, ILRUN, INKA2, INPP5A, INSR, IP6K2, IPCEF1, IRAG1, IRAK2, IRS1, IRS2, ISCA1, ITGA2, ITGA2B, ITGB3, ITPKB, ITPKC, ITPR1, ITPRIPL2, IVNS1ABP, JMJD1C, JMY, JOSD1, JRKL, JUND, KALRN, KCNAB2, KCNE3, KCNJ2, KCNK5, KCNN2, KCNN3, KCTD20, KCTD8, KDM2A, KDM3A, KDM5C, KDM6B, KDSR, KEAP1, KIAA0930, KIAA1143, KIF1A, KIF21B, KIF27, KIT, KITLG, KLC1, KLC4, KLF2, KLF9, KLHL24, KLHL5, KLHL7, KLK6, KRABD2, KSR1, LACC1, LAMB3, LAMP2, LAMTOR3, LAMTOR4, LAPTM5, LARGE1, LARP4, LAT, LBH, LCP1, LGALS8, LGALSL, LHFPL2, LIMK2, LIMS1, LIPH, LMBR1, LNPK, LOXL1, LOXL3, LPIN2, LRATD1, LRP1, LRP12, LRP5, LRRC58, LRRC8A, LRRN2, LRRN4, LY6G6D, LYST, M6PR, MAFF, MAFG, MAFK, MAGED4, MAN1A1, MAP1A, MAP1LC3B, MAP1LC3B2, MAPKAPK3, MAPRE2, MARCHF6, MAU2, MAX, MCL1, MDM2, MECP2, MED12L, MED28, MEF2A, MEF2D, MEX3B, MFAP3L, MFSD12, MFSD6, MGAT3, MGST2, MICAL2, MIMS2, MKNK2, MKRN1, MLLT11, MLST8, MMP1, MMP14, MOAP1, MOG, MORC3, MPIG6B, MRFAP1L1, MSN, MTCL3, MTDH, MTHFR, MTSS1, MTURN, MX1, MYCT1, MYH14, MYH9, MYLK, MYO1B, MYO1D, MYO9B, NAP1L1, NAP1L2, NAPA, NAPB, NBAS, NBEAL2, NBR1, NCBP2, NCOA3, NDRG1, NDRG3, NDRG4, NDUFA5, NDUFS7, NECTIN1, NEDD9, NEK9, NENF, NES, NETO1, NGFR, NHERF2, NIPAL3, NIT2, NOCT, NPLOC4, NQO1, NQO2, NR3C1, NR4A1, NRCAM, NRDC, NRIP3, NSMF, NSUN5, OAF, OBSL1, OR2W3, OSBPL10, OSBPL8, OSER1, OSGIN1, OSTM1, OTUD4, OTUD5, PABPC1, PALM2AKAP2, PANX2, PAQR3, PARP14, PARS2, PBXIP1, PCBP1, PCDH12, PCDHA4, PCDHB2, PCDHGB1, PCDHGB7, PCNX2, PCNX4, PCYT1A, PDCD10, PDE3A, PDE5A, PDE8B, PDGFC, PDLIM3, PDZD8, PELO, PF4, PGF, PGPEP1, PHETA1, PHF20L1, PHF3, PHLDB1, PICALM, PIK3CB, PIK3CD, PIK3R5, PIK3R6, PIKFYVE, PIM1, PIP5K1C, PITX2, PJA1, PJA2, PKIA, PLA2G4C, PLAA, PLAU, PLAUR, PLCG1, PLCH1, PLD3, PLEK, PLEKHA1, PLEKHA8, PLEKHB2, PLEKHG1, PLEKHM1, PLEKHM3, PLEKHO2, PLIN2, PLPP3, PLXNB1, PLXNB2, PMAIP1, PNPLA8, PODXL, POU2F2, PPARA, PPIF, PPP1R18, PPP1R26, PPP2R5B, PPP6C, PPT2, PRDM1, PRDX1, PRKCD, PRRG2, PRSS35, PSAP, PSD4, PSMA2, PSMA3, PSMB5, PSMB6, PSMB7, PSMC5, PSMD2, PSMD4, PSTPIP2, PTCH1, PTER, PTGR1, PTGR3, PTGS1, PTPN22, PTPN23, PTPN7, PTPRJ, PTPRK, PTPRM, PTPRN, R3HDM4, RAB13, RAB21, RAB22A, RAB27B, RAB5IF, RAB6A, RAB7A, RABEP1, RABGGTB, RABL2A, RAC2, RAP1B, RAP2B, RAPGEF1, RAPGEF5, RASA3, RASAL3, RASSF3, RB1CC1, RBM38, RBM47, RC3H1, RCSD1, RELT, RENBP, REPS2, RETREG3, RGS10, RGS18, RHBDF2, RHOQ, RILPL2, RIT1, RNASEK, RND2, RNF113A, RNF149, RNF170, RNF19B, RNF44, ROBO1, RORA, RPL23, RPL36A-HNRNPH2, RPS6KA1, RRAGC, RRAGD, RRBP1, RRM2B, RSPO3, SAMD4B, SARAF, SARDH, SARM1, SATB2, SAV1, SCAMP2, SCAMP5, SCARF1, SCN3B, SCPEP1, SCYL2, SDE2, SDHAF1, SDSL, SEC11C, SEC24D, SEC61A2, SEC61G, SEC62, SELENOT, SELP, SEMA7A, SERINC1, SERINC3, SERINC5, SERPINB2, SERPINI1, SESN1, SGSM1, SH3BGR, SH3BP2, SH3BP5, SH3PXD2A, SHC2, SHC3, SIK1, SIK3, SIN3B, SIRT2, SLA2, SLC12A6, SLC12A7, SLC20A2, SLC24A1, SLC24A2, SLC25A20, SLC25A6, SLC26A11, SLC2A3, SLC30A5, SLC35D2, SLC35E1, SLC36A4, SLC37A1, SLC38A7, SLC38A9, SLC39A9, SLC3A2, SLC43A3, SLC46A3, SLC48A1, SLC4A11, SLC4A7, SLC6A6, SLC7A11, SLC9A9, SLCO2B1, SLFN14, SLITRK6, SLU7, SMAD1, SMARCA2, SMDT1, SMOX, SNX10, SNX9, SOCS3, SOCS5, SOD1, SORBS1, SP6, SPAG9, SPART, SPATA2L, SPG7, SPHK1, SPNS1, SPPL3, SQSTM1, SRC, SRGN, SRXN1, SSH1, ST13, ST3GAL1, ST8SIA2, STARD8, STC1, STIM1, STK40, STOM, STON2, STRN, STXBP2, SUCNR1, SUPT6H, SUSD6, SVIL, SYBU, SYF2, SYK, SYNJ1, TAB3, TACC2, TAL1, TANK, TAOK3, TBC1D14, TBC1D23, TBC1D8, TBC1D9, TBK1, TBL1X, TBXAS1, TCAF1, TCEAL7, TCP11L2, TDRP, TEC, TENT2, TESC, TFEC, TGFB1, TGFBR1, THUMPD3, TIE1, TIMP1, TIMP3, TLE3, TLNRD1, TM9SF3, TMBIM1, TMC8, TMEFF1, TMEM101, TMEM161A, TMEM167B, TMEM192, TMEM26, TMEM35A, TMEM35B, TMEM50A, TMEM59, TMEM63B, TMEM87A, TNFAIP3, TNFRSF21, TNIP1, TNKS, TNKS2, TNPO1, TOLLIP, TOM1, TOR3A, TP53I11, TPP1, TPST2, TRAF6, TRAPPC14, TRAPPC2, TREML1, TREML2, TRIB1, TRIM2, TRIM58, TRIP6, TRPC6, TSC22D1, TSHZ1, TSNAX, TSPAN14, TSPAN5, TSPYL4, TSTD2, TTC39A, TUBA4A, TUBA8, TUBAL3, TUBB1, TUT7, TWF2, TXNDC9, TXNRD1, UAP1L1, UBALD2, UBAP2L, UBASH3B, UBC, UBE2H, UBE2J1, UBE2R2, UBFD1, UBL3, UBN1, UBQLN1, UBR2, UBR3, UCHL1, UHMK1, ULK1, UNC13A, UNC50, UNKL, USO1, USP12, USP31, USP47, USP7, UTP25, VAV1, VCPIP1, VGLL4, VPS11, VPS37A, VPS39, VPS41, VWA5A, VWCE, WASHC2C, WBP2, WDR1, WDR13, WDR26, WDR44, WFS1, WIPI2, WRNIP1, WT1, WWTR1, XPC, YBX3, YES1, YIPF4, YOD1, YPEL1, YPEL5, YWHAG, ZBTB26, ZBTB7B, ZC3H12C, ZC3HAV1, ZEB1, ZFAND2A, ZFAND5, ZFP36L2, ZFPM1, ZFTA, ZFYVE26, ZFYVE27, ZKSCAN1, ZMIZ1, ZNF10, ZNF212, ZNF225, ZNF226, ZNF234, ZNF37A, ZNF385A, ZNF394, ZNF516, ZNF547, ZNF599, ZNF875, ZRSR2, ZSWIM4, ZSWIM8

Column: mmc7.xlsx-DE_Lists-Unnamed_5
Genes (1078): AARS1, ABCD3, ABHD12, ACAA2, ACACA, ACAT2, ACLY, ACSL3, ACSL4, ACSS2, ADAMTS12, ADGRA2, ADGRL4, ADISSP, ADK, ADRA1B, AIM2, AIMP2, AK5, AKAP12, AKT1, ALAS2, ALDH1B1, ALG10, ALYREF, AMOTL2, ANAPC7, ANKRD1, ANKRD6, ANLN, ANO4, ANTXR2, AP1S2, AP2A2, AP2S1, APEX2, APLNR, APPL1, APPL2, ARF6, ARHGAP11A, ARHGAP24, ARHGAP26, ARHGAP28, ARL13B, ARL3, ARL6IP6, ARMCX2, ARSJ, ARSK, ASF1B, ASL, ASNSD1, ASPH, ASPM, ATAD2, ATAD3A, ATAD3B, ATAD5, ATM, ATP11C, ATP1B3, ATP6V0E2, ATP8B1, ATRIP, ATXN10, AURKA, AURKB, AVEN, AZIN1, B3GALNT1, B3GLCT, B4GALT6, BAD, BARD1, BBS7, BEND3, BEND4, BIRC5, BLM, BMAL2, BMP4, BMP6, BMPER, BOD1, BOLA3, BOP1, BPHL, BRCA2, BRIP1, BRIX1, BUB1, BUB1B, BUB3, BZW1, C12orf75, C18orf54, C1orf226, C5, C5orf34, C8orf58, CAAP1, CABLES1, CACHD1, CACNA2D1, CAD, CADPS2, CALHM4, CALHM5, CALM2, CALU, CARS2, CAV2, CBLN2, CBX3, CBX5, CBY1, CCDC138, CCDC15, CCDC169, CCDC3, CCDC34, CCDC81, CCDC85A, CCDC86, CCN1, CCN2, CCNA2, CCNB1, CCNB2, CCNE1, CCNE2, CCNF, CCSAP, CD274, CD300LG, CD40, CDC20, CDC25A, CDC25B, CDC25C, CDC42EP1, CDC42EP4, CDC6, CDC7, CDCA2, CDCA3, CDCA4, CDCA5, CDCA7, CDCA7L, CDCA8, CDH13, CDH5, CDHR1, CDK1, CDK14, CDK2, CDK2AP1, CDK5RAP2, CDT1, CENATAC, CENPA, CENPE, CENPF, CENPH, CENPI, CENPK, CENPL, CENPM, CENPN, CENPO, CENPP, CENPQ, CENPU, CENPW, CEP128, CEP55, CEP78, CEP89, CETN2, CFAP20, CFAP20DC, CGNL1, CHAC2, CHAMP1, CHD3, CHEK1, CHEK2, CHN1, CHRNA5, CHTF18, CIP2A, CIT, CKAP2, CKAP2L, CKAP5, CKS1B, CLEC1A, CLEC2D, CLGN, CLSPN, CMC2, CMSS1, CNN1, CNN3, CNRIP1, CNTN4, CNTNAP3B, COL11A1, COL25A1, COL5A1, COL6A2, COLEC10, COLEC12, COMMD10, COPS9, COTL1, COX6A1, COX8A, CPD, CPM, CRISPLD1, CSE1L, CSRP2, CTBP2, CTNNAL1, CXCL12, CXXC4, CYB5A, CYB5B, CYP51A1, DACH1, DARS2, DBF4, DBI, DBR1, DCC, DCLRE1B, DCXR, DDAH1, DDX21, DDX3X, DDX55, DEK, DENR, DEPDC1, DGCR2, DGKB, DGKK, DGKZ, DHCR24, DHCR7, DHFR, DHX15, DIAPH3, DIMT1, DIPK1C, DKK1, DLAT, DLC1, DLGAP5, DMAC2, DNAJC9, DNM1L, DNMBP, DNMT1, DPPA4, DPY19L1, DPYD, DSN1, DTD1, DTYMK, DUSP6, DUT, DYNC1I2, DYNC2I2, DYNLL1, E2F1, EBNA1BP2, EBP, EBPL, ECT2, EDN1, EEF1AKMT1, EFEMP1, EFEMP2, EFNB2, EHBP1, EHHADH, EIF1AX, EIF2B3, EIF5A, ELAVL2, ELK3, ELOVL2, ELOVL6, EML1, EML4, EMP2, ENC1, ENG, ENKD1, ENO1, ENPP1, ENTREP2, EPB41L3, EPB41L5, EPHA4, EPHB4, EPS8, ERAP1, ERBB2, ERCC6L, ERG28, ERLIN1, ESCO2, ESPL1, ESYT1, ETFBKMT, EVA1A, EXOC3L1, EXOC6, EXOG, EXOSC8, EZH2, F2R, FABP3, FABP5, FADS1, FAHD2A, FAM111A, FAM111B, FAM20C, FAM241A, FANCA, FANCB, FANCD2, FANCG, FANCI, FAR1, FARSB, FBL, FBXL12, FBXO17, FBXO21, FCN3, FDFT1, FDPS, FEN1, FERMT2, FEZ2, FHL1, FKBP3, FKBP5, FLVCR1, FNBP1, FNTA, FOXM1, FRMD6, FRRS1, FRZB, FTO, FZD1, GADD45B, GALNT13, GALNT14, GAP43, GASK1B, GCSH, GEMIN4, GEMIN5, GEMIN6, GEN1, GFER, GGCX, GGH, GIMAP1-GIMAP5, GIMAP4, GIMAP5, GIMAP6, GIMAP7, GIMAP8, GINS1, GINS2, GINS3, GINS4, GJC1, GLCE, GLUD2, GMDS, GMPS, GNAS, GNB1, GNB3, GNB4, GNE, GNG12, GOLM1, GOLPH3, GPC4, GPC6, GPR137C, GPR180, GPSM2, GPX8, GRAMD1C, GRK6, GSPT1, GTSE1, GZF1, H1-10, H2AX, H2AZ1, H2AZ2, HABP4, HACD3, HAT1, HAUS2, HAUS4, HAUS5, HAUS6, HAUS7, HAUS8, HEATR1, HECTD2, HELLS, HHEX, HIP1R, HJURP, HMGB1, HMGB2, HMGB3, HMGCR, HMMR, HNRNPAB, HNRNPL, HNRNPR, HOMER1, HOPX, HOXD1, HPGD, HPRT1, HSD17B12, HSD17B7, HSP90B1, HSPA2, HSPA5, HSPE1-MOB4, HTR1B, HYI, HYLS1, IARS1, ICMT, ID1, ID3, IDH1, IDI1, IFRD2, IFT80, IGF2BP2, IGFBP2, IGFBP4, IL17RA, IL33R, INTS13, INTS3, IPO11, IPO5, IPO9, IQCB1, IQGAP3, IRF2BP2, ITGA4, ITGB1BP1, ITSN1, JAG1, JAKMIP2, JAM3, JPT1, KANSL2, KCNA7, KCTD15, KIAA0040, KIAA0753, KIAA1210, KIF11, KIF14, KIF15, KIF18A, KIF18B, KIF20A, KIF20B, KIF22, KIF23, KIF24, KIF2C, KIF4A, KIFBP, KIFC1, KL, KNL1, KNTC1, KPNA2, KPNA3, KPNB1, KRT18, LBR, LCTL, LDHA, LDLR, LGALS1, LHFPL6, LIFR, LIG1, LIMA1, LIMCH1, LIMS2, LIN7A, LIN9, LIPG, LMNB1, LMNB2, LONRF1, LPL, LRFN5, LRIG3, LRRC17, LRRC4, LRRC45, LRRCC1, LSAMP, LSM3, LSM4, LSS, LUZP2, LYPLA1, MAD2L1, MAF, MANEA, MAP2K6, MAP3K20, MAP3K6, MAP4, MAPK11, MAPRE1, MARCKS, MASTL, MAT2A, MAZ, MBD4, MCM4, MCM5, MCM6, MCM7, MCM8, MCMBP, MCRS1, ME2, ME3, MELK, MICB, MID1, MIPOL1, MIS18A, MIS18BP1, MKI67, MMAB, MMP16, MMS22L, MOCS2, MORC4, MPHOSPH9, MRC1, MRI1, MRPL15, MRPL20, MRPL40, MRPS27, MRTO4, MSH2, MSH6, MSL1, MSMO1, MSTO1, MTA1, MTA2, MTFP1, MTHFD1, MTHFD1L, MTMR8, MTUS1, MVD, MVK, MXRA5, MYBL1, MYBL2, MYCBP, MYO1C, MYOZ2, MYZAP, NAA15, NALF1, NBPF11, NCAM1, NCAPD2, NCAPD3, NCAPG, NCAPG2, NCAPH, NCAPH2, NCKAP5, NDC1, NDC80, NDUFS6, NECAP2, NECTIN2, NEDD1, NEIL3, NEK2, NEK3, NETO2, NFE2L3, NFYB, NGRN, NHERF1, NHSL1, NHSL2, NIFK, NIPSNAP3A, NKX2-5, NLGN2, NLN, NME2, NOG, NOL11, NOL7, NOP58, NOSTRIN, NOTCH3, NPR3, NPTN, NRARP, NRG1, NRK, NRP1, NSD2, NSDHL, NSMCE4A, NT5C, NT5E, NTM, NTNG1, NUAK1, NUDCD1, NUDCD2, NUDCD3, NUF2, NUP205, NUP35, NUP85, NUP93, NUSAP1, NXN, NXPH2, ODF2, OIP5, OLFML3, ORC6, OXCT1, P3H1, P3H2, P3H3, P3H4, P4HB, PABPC4, PABPC4L, PAFAH1B3, PAICS, PALM, PALMD, PAPSS2, PARD3, PARP1, PARP2, PARPBP, PBK, PBX3, PCBP4, PCDH10, PCDH18, PCDHB5, PCGF1, PCGF5, PCGF6, PCLAF, PCLO, PCYOX1L, PCYT2, PDE1C, PDE7B, PDHB, PDIA3, PDIA4, PDIA6, PDLIM2, PFAS, PFN1, PGAM1, PGM1, PGRMC2, PHB1, PHF10, PHF19, PHIP, PHLDB2, PI4K2B, PIDD1, PIF1, PIK3R3, PIMREG, PIN1, PINX1, PITPNM3, PKMYT1, PKN2, PKN3, PKP4, PLA2G3, PLAAT1, PLEKHJ1, PLK1, PLK4, PLOD2, PM20D2, PMPCA, PNO1, PNPLA3, POC1A, POGLUT3, POLA1, POLD1, POLD2, POLD3, POLE, POLQ, POLR1F, POLR2D, POLR2E, POLR3K, POP7, PPAT, PPIA, PPIB, PPIL3, PPP1CC, PPP2R2A, PPP4C, PRC1, PRDX4, PRELID1, PRIM2, PRKACB, PRKCE, PRKD3, PRND, PRR11, PRTFDC1, PRUNE2, PSMC3IP, PSPH, PTBP1, PTGFR, PTPRD, PTPRG, PTX3, PUM3, PUS7, PXK, PXMP2, PYCR1, RAB23, RAB34, RAB4A, RAC1, RAC3, RACGAP1, RAD18, RAD21, RAD51, RAD51AP1, RAD54B, RAI14, RAN, RANBP1, RANGAP1, RASIP1, RAVER2, RB1, RBMS3, RCAN1, RCN2, RCN3, RECQL, RFC1, RFC3, RFC4, RFWD3, RFX7, RGN, RHNO1, RHOB, RHOT2, RLIG1, RMI1, RMI2, RNASEH2A, RNF144B, RP2, RPA1, RPL10A, RPL21, RPL30, RPL35, RPL39L, RPL41, RPLP2, RPN2, RPS10-NUDT3, RPS19BP1, RRAS2, RRM1, RRM2, RRP36, RRP8, RRS1, RSRC1, RTKN2, RTN4, RTTN, S100A16, S1PR1, SAAL1, SAE1, SAMD1, SARNP, SC5D, SCARA3, SCARB1, SCD, SCFD2, SCML1, SDCBP, SDHA, SDR39U1, SEC22B, SEPHS1, SEPTIN11, SERBP1, SERPINB3, SERPINE1, SERPINE2, SFRP1, SGO1, SGO2, SH3D19, SH3GL3, SHB, SHCBP1, SHMT1, SIGMAR1, SIVA1, SKA1, SKA2, SKA3, SKIDA1, SKP2, SLC16A1, SLC19A1, SLC1A5, SLC25A1, SLC25A13, SLC25A19, SLC25A21, SLC25A3, SLC25A30, SLC29A2, SLC2A6, SLC35A5, SLC35F2, SLC38A2, SLC39A8, SLC43A2, SLFN11, SMAGP, SMC2, SMC4, SMC6, SMIM13, SMN2, SNCAIP, SNRNP25, SNRPA, SNRPA1, SNRPF, SNX17, SNX7, SOX7, SP140L, SPAG5, SPATS2L, SPC25, SPDL1, SPIN4, SPINK5, SPNS2, SPRYD7, SPTBN2, SRD5A3, SREBF1, SRI, SRM, SRP9, SRPX, SRSF1, SRSF10, SRSF2, SRSF7, SSBP1, SSBP2, ST6GALNAC3, STAC, STIL, STMN1, STUB1, STX2, STYX, SUV39H1, SUV39H2, SYDE1, SYNCRIP, SYNE2, SYNPO, SYT1, TAC1, TACC3, TADA2A, TAF1B, TAGLN, TANGO6, TARBP1, TARS1, TAX1BP3, TBC1D4, TCEA1, TCF19, TCF20, TCF7L2, TEAD2, TEDC1, TELO2, TENT5B, TESK2, TFAM, TFDP1, TFPI2, TGFBR3, THBS3, THEM6, THOC1, THOP1, THSD1, THSD7A, THY1, TIAM1, TICRR, TIMELESS, TIMM17A, TINAGL1, TIPIN, TK1, TLE4, TM7SF2, TMEM100, TMEM106C, TMEM123, TMEM237, TMEM53, TMEM74, TMEM88, TMEM97, TMPO, TMSB10, TNFRSF11A, TNFRSF11B, TNFRSF1B, TNFSF10, TOMM5, TOP2A, TOPBP1, TPM1, TPX2, TRA2B, TRAPPC13, TRIB2, TRIM46, TRIM5, TRIM59, TRIM6, TRIP13, TRIR, TRNP1, TROAP, TRPS1, TSEN15, TSN, TSPAN12, TSPAN18, TSPO, TST, TTF1, TTK, TUBA1B, TUBB, TUBB2B, TUBB4B, TULP3, TUSC3, TWSG1, TXNDC5, TXNL4A, TXNRD2, TYMS, UACA, UBE2T, UHRF1, UHRF2, UQCC2, USP1, USP13, USP6NL, UTP15, UTP20, VAMP5, VARS1, VOPP1, VSIG10, VSTM4, WARS1, WDHD1, WDR5, WDR62, WDR73, WDR75, WDR76, WEE1, WRAP53, WWOX, XBP1, XRCC3, XYLB, YAP1, YBX1, YTHDC2, YWHAB, ZBED5, ZBTB18, ZCCHC24, ZDHHC6, ZNF331, ZNF367, ZNF395, ZNF432, ZNF467, ZNF521, ZNF670, ZSWIM3, ZWINT
